Paper: PMC2876890
Source: Rummagene, which extracts columns of genes from supplementary tables. Genes are given as human symbols even where the study used another organism, and not in the table's order.

Column: ddq129.nxml--Gene_symbol
Caption: 48 other genes show slight association with AMD at a P-value of <0.01 (Table **2**)  Forty-eight genes from the RPE signature list located in the regions (loci) carrying SNP's significantly associated with AMD (P < 0.01) as determined by GWASTIMP3GRAMD3PITPNACHRNA3RAB38WWTR1PTPRGSLC6A20ANKRD12BAT2D1FGFR2MFAP3LLHX2CTBP2EFHC1NAV3CSPG5PKNOX2GAS1UBL3NDC80NEDD4LFOXD1LIMCH1ARMC9RHOBTB3CDO1DMXL1DZIP1MBNL2DIXDC1SOSTDC1TRPM1ASAH1PCYOX1SORBS2PAK1IP1ADAM9DNAJB14SFRP5PDPNFRZBEID1PLCB4SLC39A6PHACTR2KLHL24WWC2
Genes (152): ADAM9 ADCY9 AHR AKIRIN1 ALDH1A3 ANKRD12 APLP1 ARL6IP1 ARMC9 ASAH1 ATF1 BCLAF1 BDH2 BEST1 BHLHE41 BMP4 CALU CDH1 CDH3 CDO1 CHRNA3 CLCN4 COL8A2 COX15 CRIM1 CRX CSPG5 CTBP2 CYP20A1 DAP3 DCT DCUN1D4 DEGS1 DHPS DIXDC1 DMXL1 DNAJB14 DUSP4 DZIP1 EFEMP1 EFHC1 EID1 ENPP2 FADS1 FGFR2 FOXD1 FRZB GAS1 GEM GJA1 GOLPH3L GPM6B GPNMB GPR143 GRAMD2B GULP1 HSP90B1 HSPA13 IFT74 IGF2BP2 ITGAV ITM2B KIZ KLHL21 KLHL24 LAMP2 LAPTM4B LGALS8 LHX2 LIMCH1 LIN7C LOXL1 LSR MAB21L1 MANEA MAP9 MBNL2 MED8 MET MFAP3L MPDZ MPHOSPH9 MYRIP NAV3 NDC80 NEDD4L NOL8 NRIP1 NUDT4 OSTM1 PAK1IP1 PCYOX1 PDPN PDZD8 PHACTR2 PITPNA PKNOX2 PLAG1 PLCB4 PLOD2 PMEL PRNP PRRC2C PSME4 PTGDS PTPRG RAB38 RBM34 RBP1 RDH11 RHOBTB3 RNF13 RPE65 RRAGD SCAMP1 SDC2 SEMA3C SERPINF1 SFRP5 SGK3 SIL1 SIX3 SLC16A1 SLC16A4 SLC24A1 SLC39A6 SLC4A2 SLC6A15 SLC6A20 SMAD6 SMC3 SORBS2 SOSTDC1 SPAST STAM2 SULF1 TAX1BP1 TFPI2 TIMP3 TRPM1 TTLL4 TTR TVP23B TYRP1 UBL3 USO1 USP34 UTP3 VEGFA WASL WWC2 WWTR1

Column: ddq129.nxml--RPE_gene
Genes (48): ADAM9 ANKRD12 ARMC9 ASAH1 CDO1 CHRNA3 CSPG5 CTBP2 DIXDC1 DMXL1 DNAJB14 DZIP1 EFHC1 EID1 FGFR2 FOXD1 FRZB GAS1 GRAMD2B KLHL24 LHX2 LIMCH1 MBNL2 MFAP3L NAV3 NDC80 NEDD4L PAK1IP1 PCYOX1 PDPN PHACTR2 PITPNA PKNOX2 PLCB4 PRRC2C PTPRG RAB38 RHOBTB3 SFRP5 SLC39A6 SLC6A20 SORBS2 SOSTDC1 TIMP3 TRPM1 UBL3 WWC2 WWTR1
